Paper: PMC4811687
Gene lists read by software from the paper's tables and supplementary files (Rummagene). Names were converted to human gene symbols, whatever the organism studied; row order is not kept.

Column: NIHMS750807-supplement-3.xlsx-Sheet1-Unnamed_1
Caption: RNA sequencing identified a kinase fusion in 5 of the 6 successfully tested tumors (**Supplementary Table 2**)
Genes (7): ARID1B, BAIAP2L1, BRAF, EML4, IL6R, PTPRZ1, TPM3

Column: NIHMS750807-supplement-3.xlsx-Sheet1-Unnamed_6
Caption: RNA sequencing identified a kinase fusion in 5 of the 6 successfully tested tumors (**Supplementary Table 2**)
Genes (7): ALK, BRAF, EML4, NFAM1, NTRK1, SNX9, TPM3
